Gene lists read by software from the paper's tables and supplementary files (Rummagene). Names were converted to human gene symbols, whatever the organism studied; row order is not kept.

Genes (244): AAMP, ABHD5, ABHD6, ABLIM3, ACADVL, ACCS, ACY1, ADH5, ADPRHL1, AGTR1, AKR1A1, AKR7A2, ALDH1L1, ALDH7A1, ALDOC, ALG8, ALOX15B, ANAPC15, ANXA10, AP1AR, APBB1, API5, APOBEC1, ARHGDIA, ARHGEF16, ARIH2, ARPC5, ASAP2, ATG12, BAG3, BCL3, BCL7B, BIN2, BLOC1S4, BMERB1, BOP1, C1QTNF4, C4orf33, CABP1, CALML3, CAP2, CASQ1, CAVIN3, CCDC102A, CCDC97, CDC34, CDCA3, CDO1, CENPC, CFL1, CHAMP1, CHORDC1, CHRNA7, CIAO1, CIAPIN1, CIRBP, CMTM3, COL14A1, CORO1B, CXCL16, CYB5R3, DCK, DCX, DHX32, DLG3, DNAJA1, DOK1, DOK2, DPP3, DR1, EAF1, ECE2, EFHD1, EHD1, ERP27, FAM131C, FARSB, FETUB, FGD2, FNBP4, FRMD8, FRS2, G6PD, GCNA, GDI1, GFUS, GID8, GPA33, GPHN, GPS1, GSS, GSTA2, GUCD1, HCN1, HEYL, HINFP, HINT1, HMBS, HMOX2, HNRNPAB, HNRNPC, HSD17B8, HSPA13, IAH1, IFIH1, IL21, ILRUN, INTS4, IRF2BP1, IRF2BP2, IRS1, KCNN4, KCTD7, KEAP1, KIF25, LARP7, LETM2, LGALS1, LGALS4, LIMCH1, LIMS1, LRATD1, LRRC39, LXN, LYN, MAGEA11, MAP1A, MAPK11, MARCKSL1, MCM6, MIIP, MPRIP, MRAP2, MRI1, MRPL1, MTCP1, MTERF4, MTMR7, MTUS1, MUC20, MVP, MYF5, MYLK, MYPN, NAT1, NFKBIB, NNMT, NOL3, NUCLEOLIN, NUDCD1, NUDT16, NUDT21, OPLAH, OSCP1, P2RY6, PAF1, PAGE4, PAPSS1, PARP1, PBK, PCP2, PCP4L1, PCSK2, PCYT1B, PICK1, PLCD4, PLEKHA4, PNMA2, PNP, POLR1H, PPP2R2D, PPP2R3C, PRAM1, PRDX4, PSMA5, PSME1, PTEN, PTP4A1, QPRT, RABGGTB, RASGRP3, RASSF3, RBM3, RBM46, RCVRN, RGS19, RWDD1, SCOC, SCYL3, SEC31A, SEPTIN4, SEPTIN9, SGF29, SH3BGR, SHMT1, SHTN1, SLA2, SLC35H1, SLC7A6OS, SMAD1, SNX16, SNX3, SNX9, SRSF11, SRSF6, SRSF7, STX8, SULT2B1, SUPT5H, TCP10L, TFPT, THEM5, THOP1, TIMM8A, TIPARP, TJP1, TLE5, TMEM120A, TMEM44, TMEM52B, TNS2, TRAFD1, TRIM28, TRIM7, TRMT13, TSPAN10, TTC5, UAP1, UBE2R2, UBL7, UQCRH, URI1, WASF2, WASF3, WASHC3, WDR55, XAGE2, XRCC4, ZCRB1, ZKSCAN4, ZNF580, ZNF677, ZNF746, ZYX
Column: 6654400afb54d18cdc516514.xlsx-Sheet1-Unnamed_0
Caption: 260 candidate autoantigens that were uniquely linked to COVID ICU patients (Figure 2a and **Supplementary Table 2**)

Paper: PMC7781325
